Gene lists read by software from the paper's tables and supplementary files (Rummagene). Names were converted to human gene symbols, whatever the organism studied; row order is not kept.

Genes (7): MSH2, PMS2, CD34, CDX2, MLH1, EGFR, MSH6
Column: fonc-11-652262.nxml--Unnamed_0
Caption: No significant associations between TMEM16A and other immunohistochemical markers were observed in our study (**Table 4**)  TMEM16A mRNA and protein expression in relation to immunohistochemistry characteristics in CRCsBRAF(V600E)CDX2EGFRMutant p53Ki67CD34MLH1MSH2MSH6PMS2

Paper: PMC8017291
